Source: Rummagene, which extracts columns of genes from supplementary tables. Genes are given as human symbols even where the study used another organism, and not in the table's order.

Genes (159): ARRB2 IL12RB1 TBC1D10C JCHAIN DUSP2 ZAP70 CD27 FCER1G PARVG LPXN MILR1 OSCAR C1QA RNF166 TNFRSF9 LST1 ACAP1 STAC3 CD52 TAP2 PDCD1 CD2 LAIR1 CYRIB GBP5 LILRB1 FERMT3 SH2D2A APOBEC3G IGLL5 BATF CSF1R VAMP1 GNB4 PSMB10 IL18BP CD14 TLR2 CXCR3 TRAFD1 WAS SH2D1A NCF4 CD6 CARD16 C19orf38 CXCR6 TRPM2 PIK3CD SLAMF7 CCDC88B SLAMF6 CD86 GRK2 TYROBP FGL2 IL10RA IL2RB NLRC5 C1orf162 NKG7 TRAF1 DOK3 FPR1 GPR171 HCK TNFSF13B CTSW ADAP2 ARHGAP4 MAN2B1 SEPTIN1 CLEC2D MPEG1 SIGLEC14 RGS19 FCGR3A SIGLEC9 UBA7 RNASE2 CD3E FMNL1 HCST FASLG FCGR1A AIF1 GBP2 SNX20 TRAF3IP3 TIPE2 MZB1 VAV1 PLCB2 CSK LILRB4 CRLF3 SPI1 CCL5 CCL4 TREM2 LCP2 CASP4 RHOG SDC3 C1QC APOBEC3C SSR4 PIM2 SLA2 GPSM3 SIGLEC10 CD8A JAK3 PILRA MYO1G SEPTIN6 TCIRG1 LAG3 DERL3 BIN2 CCR1 LGALS9 PSME2 MICAL1 LAPTM5 CYTH4 UBASH3A HAPLN3 LSP1 STAT1 FCGR2A TMC8 SLA RGS10 FKBP11 FOXP3 FCGR2B PLEKHO1 LILRB2 MAP4K1 EBI3 TMC6 PPM1M PCED1B GZMH ARHGAP9 VSIG4 LAT2 RASAL3 CRTAM CXCL13 SIRPG PTPN22 CD72 TIGIT SECTM1 CALHM6 EMB PTPN7
Column: 12885_2025_13534_MOESM2_ESM.xls-immune_score-id

Genes (231): FCGR1A ZMYND11 SPRED1 LRRC8C SPTLC1 YES1 KMT2E LAG3 TNFSF13B PLEKHO1 CD52 VSIG4 CCSER2 IL6ST RAP2A TNKS2 EIF3A VAMP3 WAS DDX6 KCTD20 ROCK2 MAN2B1 CAPRIN1 PGM2L1 CSNK1A1 PCGF5 DOCK4 API5 SLAMF6 KIF5B ADGRL4 LCP2 RAB3GAP1 ANKRD40 SWAP70 SEPTIN11 NCOA3 PCED1B ADAM10 CXCL13 ARPP19 FCGR3A SON PAFAH1B1 CD8A HAPLN3 KLHL20 SLC25A24 AKAP13 RDX RGS19 CALHM6 RAB6A BCAP29 CCR1 GNB4 SHOC2 FEM1B NKG7 SIGLEC10 SERINC3 PBRM1 NUDT21 SASH1 DUSP2 SEPTIN6 LGALS9 ANKRD50 CREBL2 KLF3 APOBEC3G ROCK1 GBP5 RASAL3 PUM2 FCGR2A CARD16 BATF KLHL5 C1orf162 CREB1 HCK C1QC UBA7 AIF1 HIPK1 AIDA BMPR2 LSP1 RB1 RNF11 C11orf58 NLRC5 PILRA SOCS5 USP1 CTSW STAG2 SH2D1A SDC3 EBI3 CASP4 RGS10 PRKAA1 SH3GLB1 PIK3CD APOBEC3C MACF1 CSK ACBD3 LST1 BIN2 GNA13 CTTNBP2NL TMC8 CTCF TIPE2 LPXN CYTH4 DCAF7 RBMS3 JMJD1C RHOG SERBP1 MSN FCER1G MSL2 C5orf24 TRIP12 GZMH ATL3 NRP1 VAV1 CSF1R CD3E SCARB2 DYNC1LI2 CNOT6L HBP1 RBFOX2 HIPK3 PPM1M CCL4 CDC50A YTHDF3 TMOD3 SPI1 FGL2 IL2RB EMB LILRB2 TLR2 ADAP2 GPSM3 LAIR1 BCLAF1 CALCRL IL10RA C1QA GRK2 RAB14 PJA2 SLK OSBPL8 AKT3 SECTM1 SRP72 LAPTM5 DDX60 FCHO2 SETX YME1L1 STX12 PHACTR2 PDCL IQGAP1 TAP2 MILR1 PTBP3 MAML2 VPS4B PRRC2B CDC73 MPEG1 ADGRL2 FPR1 RAP1A RBL2 UTRN LPP CXCR3 TYROBP GBP2 SOS1 CD27 WAPL ABI1 MEF2A CBL ARRB2 CCL5 PTPRK TREM2 STAT1 NCOA4 PIK3C2A YIPF5 SLA SEPTIN10 CD2 EPS15 TRAFD1 EFCAB14 FERMT3 TM9SF3 NCF4 RELL1 CD14 FMNL1 SMC3 CYRIB PRKD3 WAC PRKAR1A IFNAR1 LILRB4 JAK3 MBNL2 IL18BP CD86
Column: 12885_2025_13534_MOESM2_ESM.xls-stromal_score-id

Paper: PMC11771106
